Paper: PMC8294962
Gene lists read by software from the paper's tables and supplementary files (Rummagene). Names were converted to human gene symbols, whatever the organism studied; row order is not kept.

Column: ECAM2021-2234554.nxml--Gene_symbol
Caption: as hub genes, were identified, including TP53, AKT1, STAT3, IL6, and MAPK1 (Figure 2(b), **Table 1**  Top 20 hub genes ranked by degree method, analyzed by CytoHubbaTP53AKT1IL6STAT3MAPK1MAPK8JUNCCND1CASP3MAPK3VEGFAINSMTORMMP9RELABCL2L1CCL2MAPK14PTGS2HMOX1
Genes (20): AKT1, BCL2L1, CASP3, CCL2, CCND1, HMOX1, IL6, INS, JUN, MAPK1, MAPK14, MAPK3, MAPK8, MMP9, MTOR, PTGS2, RELA, STAT3, TP53, VEGFA
